Paper: PMC2703633
Gene lists read by software from the paper's tables and supplementary files (Rummagene). Names were converted to human gene symbols, whatever the organism studied; row order is not kept.

Column: 1471-2105-10-156.nxml--Symbol
Caption: for kidney tissue and MBP for brain tissue, have high scores, as highlighted. Table **2**  Top scoring tissue-specific differential splicing candidatesC1orf14CLASP2MAP4SLC25A3--DDX3XTPD52L2CNPNPHS2F9PDCL2LOC440093KCNK4TSPY2CLTAMBPTSPY1GPX4
Genes (16): F9, TSPY1, TPD52L2, GPX4, CLASP2, NPHS2, MAP4, MBP, KCNK4, CLTA, SHCBP1L, SLC25A3, DDX3X, CNP, PDCL2, TSPY2
